Gene lists read by software from the paper's tables and supplementary files (Rummagene). Names were converted to human gene symbols, whatever the organism studied; row order is not kept.

Genes (9): ABCC2 CALCR CTRB1 DAB1 LPP MAML2 PCDH11X PTPN22 RSBN1
Column: v1.xml-Table_3-Nearest_gene

Genes (5): ABCC2 IL22RA2 PPARG STAT4 UGT1A1
Column: v1.xml-Table_4-Unnamed_3

Paper: PMC3636716
